Paper: PMC6084949
Gene lists read by software from the paper's tables and supplementary files (Rummagene). Names were converted to human gene symbols, whatever the organism studied; row order is not kept.

Column: pone.0201751.s009.xls-SupplementalTable1-Gene
Caption: two comparisons (S4C Fig), we identified 707 potential genes of interest (Fig 1 and **S1 Table**)  Differentially expressed gene list from survival and tumor vs. normal comparisons.DEG list of 707 genes derived from intersection of genes differentially expressed between pancreatic Survival+ and Survival- patients and from pancreatic tumor versus normal comparison.(XLS)  Click here for additional data file
Genes (701): MELTF CEACAM6 TES NRCAM CD9 UNC5B PRRX1 CLEC5A KRT6B CYP24A1 SFN DHRS9 WNT5A SEC14L2 MMP1 SLC20A1 SLC22A3 IL20RB POF1B ITGA11 COL4A1 A2ML1 ABCA5 PDPN BEX1 HLF COL6A3 AEBP1 BHLHE40 COL17A1 SPOCK1 CRIP1 MYOF KRT16 CTTN COL5A1 NPR3 WNK2 SCEL IRAK3 ITGBL1 ANO1 GJB2 RASD1 GBP1 GSTA4 SDC4 GABRP TREM1 PRC1 CEACAM5 ERN2 TENT5C ZDHHC3 COL8A1 TGFB2 LOXL2 SPRR1B TFAP2A CCN4 HK2 HTATIP2 FOXM1 WDR17 IRF6 STAT1 FERMT1 ABCC3 ITPR3 TMPRSS4 SERPINB2 VSIG2 CEP170 RAP1GAP PPARG EDNRA SLC6A6 MSLN COL1A1 WDHD1 CCL18 ADAM12 TCEAL2 DNAJC12 ANTXR1 GPRC5A RUNX1 MYO1E DPY19L1 PAH EFNA5 LAPTM5 ASAP2 SPARC MX1 PDLIM7 FCGR2A ADAMTS12 ANKRD1 LPCAT2 NQO1 CDH3 KCNK1 HPGD TNS4 ANXA8L1 LUM MCOLN3 HHIP KRT6C FOXQ1 B3GNT3 MINDY2 KRT14 IL18 MUC5B THBS2 COL12A1 LIPH SLCO4A1 IFI16 FN1 PCSK2 INA CDA SLC7A7 FGF14 TSPAN7 TMSB10 LDHA GALNT5 CXCL8 PGAP1 CHGB LDAF1 MARCO NECTIN4 SNAP25 APLP2 DSG2 NHS BST2 LAMA4 BRSK2 NCAPG2 DUOX2 IRAG1 MMP3 IGFBP2 LAMC2 ST6GALNAC1 ANTXR2 IFI44 MMP12 C5orf46 ACTN4 SPP1 CCNB1 HK1 LONRF2 GPSM2 S100A14 CDCP1 MGLL FYB2 EML5 CYP2S1 CLDN4 CAP1 CD68 PI3 SDC1 ATP2A3 NRP2 KPNA7 VCL TINAGL1 MATN3 ADGRF1 KCND2 ECT2 B3GALT5 CFAP70 ARPC1B GBP2 TMEM154 ANXA8 KCNN4 ST14 LGALS1 PTPN12 GBP4 S100A10 SLC2A3 RAP1GAP2 PLA2G7 SPRR3 C5 CAPG CYP2C18 TNFSF4 SLC11A1 SLC5A3 EFNB2 SEC11C OLR1 RPH3AL GDAP1 GPNMB COL4A2 NMU CALU STIL NET1 BCL2L15 TPX2 S100A16 ARHGAP42 CORO1C LGALS3 MAP2 BUB1B MACC1 CAPN2 CLIC1 SPTLC2 ELF3 DEPDC1B TNC FGD6 PLS3 NT5E PMEPA1 VDR ARL14 EPB41L4B CEP55 KRT17 CDCA7 CDC6 MYEOV ABCC8 SERPINB9 TMOD1 DOCK5 FHL2 SSR4 KCNMB2 ACTB PTK6 CALHM5 BMP1 DKK1 ITGB3 UBASH3B RND3 CTNNA1 SEMA3C DLGAP5 UNC80 MUC1 PCSK1 PGM2L1 GSDMC MTMR11 KLK7 LTBP1 SLC44A1 UGT1A1 KLKB1 CTSS PTTG1IP SLC7A11 STYK1 PLEK2 KIF26B ANKRD22 ANXA1 LCN2 SEC23A HMCN1 MKI67 PTPRS EPYC ANXA2 BCL2L1 EZR ABCA12 RHBDL2 SERPINB3 AQP9 LRRN1 SACK1A AP1S3 ANXA3 INPP4B ADAM19 CTSB ASPN IGFL2 PERP PCDH7 SLC16A4 ACSL5 IGF2BP2 LAMB3 KCNJ3 SGPP2 ECM1 DSC3 CCNB2 GSDMB CHML SRPX2 RACGAP1 EPSTI1 UBD XRCC4 TGFBI CORIN TRIM29 ASPM ACACB CCNA2 TPM4 SERPINI1 GRIA2 BGN P3H2 RAD51AP1 KIF1A SLC6A14 COXFA4L3 GCNT3 MFGE8 OSBPL10 CGN RGS1 CTSE MX2 CRABP2 TNFRSF10A AMIGO2 MAL2 HTRA3 PLXNA1 SCNN1A NTM DDX60L KIF11 CYP2C19 WNT2 CHGA IL1RN ZNF185 PLEC TNIK ADGRG6 RASAL2 IFI27 TGM2 PADI1 DSC2 PAX6 FAT1 FANCD2 FAM47E PRDM1 TYMS ARL4C MMP13 SDR16C5 ADAM10 AREG INAVA KRT19 ST8SIA3 LAD1 S100P LEMD1 CORO2A GPX8 RSAD2 MST1R NOX4 EHF FRRS1 HLA-F SLFN13 IL2RG KRT7 HEPACAM2 SERINC2 PARP14 SHCBP1 IL1R2 FCGR3A MCM4 LY75 RHPN2 CEMIP SPATS2L OAS2 SULT1B1 TAP2 ITGA3 SCAMP5 B3GNT5 LRP1 PARP4 PLA2R1 NOL4 IGFBP3 XDH MFAP2 ADCY1 TNFAIP6 CD109 SCGN OCIAD2 LIF AHNAK2 CHST11 HSD17B6 CST2 CCL20 SLC35F2 PDGFC CDK1 UBE2C DCBLD2 RRAS LGALS4 COL10A1 FKBP11 PTPRN2 S100A11 MAP4K4 SFRP2 NUF2 LRRC8A MYEF2 SLC16A3 PCLAF FNDC1 PLEKHG1 PHYHIPL TAP1 INHBA ITGB5 APOH BCAS1 SRGAP2 JPT1 H4C8 SERPINB5 ERAP2 MALL LEF1 FABP3 RALA GC EPHX2 SACK1B BMAL2 KIF12 NCAM1 MXD1 TRIM59 ANLN OSMR TM4SF1 BCL11A NEK2 DUSP10 CADPS EPHA2 ITGB6 KYNU ITGAV CXCL5 SLC39A10 FOXL1 AHR NCF2 CP GALNT3 SFTA2 SFRP4 COL5A2 DIO2 PRKCI CTHRC1 MTMR7 RFX6 ENC1 MMP11 DDX60 SERPINH1 JUP TF S100A6 EPS8 PTPRR ZNF532 SLC16A1 NCEH1 ERO1A TCN1 ADGRF4 VILL MUC17 GREM1 RUNX2 CDH11 COL3A1 GBP3 SERPINA6 IFI30 C1orf116 ZDHHC7 TSPAN8 COL11A1 SCG3 TSPAN15 CARD11 PLAU GPX3 KIF4A BIRC3 ELAPOR1 FBXO32 MMP14 TMC5 MET GLS2 ITGA5 ANOS1 XAF1 MPZL2 MMP2 TRIM31 LRRC15 KIF23 HOOK1 CENPF ADAM9 E2F7 SLC2A1 OAS3 ST18 RTKN2 THY1 SPRR1A COL1A2 POSTN FMN1 MELK PLAUR ADAM28 SMURF1 RIC3 GAMT LOX MMP7 SKAP2 LAMA3 S100A2 PTPRN ACTN1 RHOF ALOX5AP MICAL2 OAS1 KRT18 RAI14 APLP1 SYTL2 LPCAT4 P4HA1 MBOAT2 TUFT1 ADGRV1 OLFML2B CACNB2 REEP3 KLK6 ABCA10 CRYBA2 TMPRSS3 DTL RAB31 FAR2 TOP2A PXDN NCAPG ANXA10 ATRNL1 SACK1D MUCL3 MUC16 FANCI PLA2G10 FUT3 GPR87 KRT8 ATP8A1 PRLR KNL1 BICD1 STK33 NUCB2 SAMD9 GBP5 FBN1 TUBA1C BUB1 CXCL10 DCBLD1 KLF5 MFAP5 GSDME ARHGAP26 FLNA ZNF737 TRIP10 FUT2 SDCBP2 KIF13B CMTM3 DMBT1 AFAP1 ITGA2 CALD1 SHROOM3 FCGR2C IFI44L MOXD1 TRIM16 PPP1R1A PPFIBP1 PAK3 SH3PXD2B H2BC5 DSG3 FLNB FRMD6 CKS2 CTSK SLC25A24 STXBP5L BAIAP2L1 MXRA5 SLC25A27 ITGB4 IL1RAP HLA-DQA1 OSBPL3 SLAIN1 PLS1 PSMB9 STRA6 MMP9 NDC80 MSN ENO1 ADM CELSR1 SYT4 DTNA ABLIM3 TSPAN1 SAMD9L CST1 DDC PLAAT4 FAP DAPP1 RAB26 SULF2 VLDLR VCAN SEMA7A TMC7 SCG5 PLPP4 MUC4 COMP APOL1 SULF1 PLXDC2 KRT6A PDGFRB INF2 MOCOS PLAT SKIL HKDC1 LMO7 LY6E H2BC18

Column: pone.0201751.s011.xls-SupplementalTable3-Gene
Caption: methylation patterns were highly consistent with fold changes in expression (Fig 2C and see **S3 Table**)  Methylation status of genes in the 707 DEG list.Genes that are significantly differentially methylated from the survival based DEG list.(XLS)  Click here for additional data file
Genes (60): LDAF1 RAP1GAP2 MET IFI16 MUC1 MYOF BHLHE40 TRIM29 BRSK2 CD9 PRDM1 PTPRN BMAL2 B3GNT5 GSTA4 HEPACAM2 HOOK1 CACNB2 SEC11C BST2 RASD1 CAPN2 ACTN4 LOXL2 ARL14 FGF14 TGFB2 TPM4 MX2 S100A11 CRABP2 GBP4 PTPRN2 NRP2 IFI44L PCSK1 SLC35F2 XAF1 ACTB ARPC1B SLC16A1 GDAP1 SMURF1 PSMB9 GBP3 IL1R2 SLC25A24 PARP4 DTNA MYO1E IL1RAP S100A16 RUNX1 ZDHHC7 MTMR7 STXBP5L TUBA1C AHNAK2 SCGN RHOF
